Gene lists read by software from the paper's tables and supplementary files (Rummagene). Names were converted to human gene symbols, whatever the organism studied; row order is not kept.

Genes (11): ARRDC3, ESR1, FGFR2, KDM4C, LRATD2, MAP3K1, MRPS30, PRC1, RNF146, TAB2, TERT
Column: 12967_2018_1634_MOESM1_ESM.docx-0-Genes
Caption: criteria: (i) the significance level for genome-wide association was considered to be P ≤ **1**  Additional file 1: Table S1. Information about of the breast cancer risk SNPs identified by GWAS applied in our study

Paper: PMC6167771
